Source: Rummagene, which extracts columns of genes from supplementary tables. Genes are given as human symbols even where the study used another organism, and not in the table's order.

Genes (39): IFNG, IRF5, CTLA4, HLA-DRA, VSIG4, LAG3, KIR3DL2, IL13, STAT5B, STAT6, CD68, KIR3DL3, CD3E, KIR3DL1, CD8B, CCR8, HLA-DQB1, KIR2DS4, STAT5A, CSF2, IL21, IL17A, TBX21, MS4A4A, CD79A, IL10, CCR7, CD3G, CD2, HLA-DPA1, KIR2DL4, STAT1, CXCL10, KIR2DL3, STAT4, STIM1, GZMB, CXCL9, BLK
Column: fimmu-16-1659119.nxml-Table_3-Description

Genes (19): CD8B, CD2, STIM1, CD68, IRF5, IFNG, CXCL10, VSIG4, TBX21, IL10, CXCL9, MS4A4A, CTLA4, CD3G, CSF2, CD79A, CD3E, GZMB, BLK
Column: fimmu-16-1659119.nxml-Table_4-Description

Paper: PMC12685935
